Paper: PMC12098243
Gene lists read by software from the paper's tables and supplementary files (Rummagene). Names were converted to human gene symbols, whatever the organism studied; row order is not kept.

Column: 12672_2025_2663_MOESM2_ESM.docx-0-Lactylation-related_genes
Genes (319): H1-5, ZNF207, RPS27A, BZW2, JPT1, PHC3, PABPN1, HNRNPA1, RANBP2, NONO, BRD4, EDF1, CBR1, HDAC1, PSME3IP1, H2AZ1, TPM4, IFI16, HDGF, H2BC3, H2BC9, RSL1D1, EEF1A1, SMARCA5, TKT, DDX42, H2BC14, TMSB4X, GIGYF2, IRF2BP2, H3C15, ILF3, HEXIM1, MSN, PTBP1, GFAP, RPL5, WIZ, MAPRE1, HNRNPC, SUB1, PRKDC, TMPO, PPP1CC, POLDIP3, TSSC4, KRT10, RPL22, GTF2F1, HDGFL2, EIF4G1, SMC3, H3-3A, MAP2K4, SATB1, PRAM1, LRPPRC, DDX3X, H1-2, PARP1, TPR, PSMC1, CHD4, FKBP3, FABP5, DECR1, U2AF2, ARID3A, NUDT5, CFDP1, ZYX, HNRNPL, THUMPD1, H2BC5, PCBP1, SNRPA1, UBE2E1, H2BC13, RCC2, VIM, FAM50A, GATAD2A, PTMA, MTA2, TOP2B, RBM14, H2AX, DDX39A, C19orf53, RPL13, AHNAK, EEF2, YLPM1, NHLRC2, MKI67, CEBPZ, HNRNPD, PDAP1, COPS4, ARGLU1, MAGOH, NPM1, EIF3D, THOC2, SIRT1, HSPE1, EHMT2, S100A6, ARPP19, ACIN1, THRAP3, CALR, SRRM2, RFC4, MPHOSPH6, DDX21, SARNP, NSUN2, CCNA2, HMGN2, UBE2M, RALYL, H3C1, SAFB, NCDN, DHRS7, EEF1G, NUCKS1, IK, DDX41, ALB, BCLAF1, PRCC, PPIA, KHSRP, DDX5, CBX5, RECQL, ILF2, RPA1, DDX46, HSDL2, RB1, CSRP1, CWC15, SPR, SRP14, RBM17, RFC1, SOD1, PSMA7, STMN1, S100A11, RPL24, CDV3, CRABP2, SET, WAS, ZNFX1, U2SURP, SH3GL1, PPIL4, ZNF706, LSP1, PABPC1, CHERP, DHX16, EAF1, H1-3, RPL14, H2BC17, XPO5, PFN1, PFKM, NOC3L, MNDA, PPP1CB, GATAD2B, MBP, RPS23, SFPQ, EIF3J, PPM1G, HMGB1, NUDT21, VARS1, H2AZ2, PES1, ARID3B, TMA7, CACYBP, SMARCC1, PCNP, ALDOB, BZW1, PGK1, PCMT1, HNRNPH1, H2BC18, HLTF, HNRNPF, HDAC2, EMG1, CD2BP2, TP53, LAP3, RBM25, FUBP1, ZNF280C, PFKP, NUP50, JMJD1C, JPT2, CDYL, PKM, ALYREF, KRT1, ADAR, G6PD, MBD2, IARS2, GAPDH, ZC3H18, TRIM28, EIF4G2, NUP133, RPS11, PHF6, MTA1, S100A4, RAN, ACAT2, RPL29, ENO1, CNN3, NOP2, TCOF1, H2BC12, ZC3H4, ADNP, RBM10, SIRT3, HNRNPU, DDX39B, HDAC3, GTF2I, RBMX, RRP1B, LEMD3, ZRANB2, HMGN1, SUMO2, RACGAP1, MAGOHB, CNN2, DDX17, WBP11, HMGN4, LDHB, TRIR, H2BC15, ARID1A, SMARCC2, ZMYM3, SF3A1, HCFC1, ALDOA, H2BC26, XRCC4, CSRP2, PPP1R2B, DDX18, H4C1, HMGN3, CALM1, NEFL, IKZF1, CBX3, HNRNPM, NOLC1, EIF4H, WDR33, ENSA, PAK2, BTF3, LGALS1, CCT5, PCBP2, BOLA2, RIMS1, ALDH1A1, H2BC21, HMGA1, SRRM1, LCP1, PDLIM1, KIF2C, H2AJ, SSB, TERF2, EP300, CDC5L, DFFA, SF3B1, CALD1, NUCLEOLIN, ECHDC1, CALML5, PRDX1, FLYWCH2, DHX9, HNRNPK, MYH13, SIRT2, RBM39, PRPF6, KHDRBS1, UPF1, MDC1
